Gene lists read by software from the paper's tables and supplementary files (Rummagene). Names were converted to human gene symbols, whatever the organism studied; row order is not kept.

Genes (6): BOK CKAP5 OPRK1 OXTR POMC TREH
Column: ECE3-7-2463.nxml--Acronym; ECE3-7-2463-s001.docx-2-Acronym; ECE3-7-2463-s001.docx-6-
Caption: Estimates of connectivity effectiveness (Table 3) and persistence (Table **4**)  Connectivity persistence for Paracentrotus lividus. Connectivity persistence is defined as the stabilization coefficient (i.e., the reciprocal of the coefficient of variation) of the average annual flux of larvae successfully moving from the locations of origin (in rows) to the destination locations (in columns), calculated over the simulation period. Shaded cells indicate retention. See Table 1 for location acronymsOTHKAPBOKKORTRETOGOTRPOC

Paper: PMC5395429
